Gene lists read by software from the paper's tables and supplementary files (Rummagene). Names were converted to human gene symbols, whatever the organism studied; row order is not kept.

Genes (26): ACOX1 AP1G1 ATF2 ATF7IP CFLAR CHUK CLIC4 CYLD FTO HBP1 IFIT1 JAK1 MIA2 MLEC MTMR6 NCOA4 PGK1 PPP2R1B RAB1A RAB7A RPS6KA3 SLC30A4 SPAG9 TEAD1 TRAF6 TSHZ1
Column: idr-13-00081.nxml--Gene
Caption: the genes positively expressed with both ACE2 and NRP1 in both KIRC and KIRP (**Table 1**)  List of 128 coexpressed genes in COVID-19, KIRC, and KIRP concerning NRP1 and ACE2 expression profilesDYNLL2PCYOX1APPL2CDC14BDBTHFEMYO6AKTIPAFF4RIOK3RRAGCRNF13IDEPAFAH1B1ENDOD1CLTCPHLDB2FZD1CREB5ADD3SLC1A1PPP2CAAPCNCOR1

Genes (25): ALAD AP2B1 APBB1 APPL1 ATP7B CANX IFIH1 INVS MAP3K13 NCOA1 PIGN PIK3R4 PNMA2 PSMD11 RAG1 RNF19B SLC40A1 STOM TAOK3 TBL1X TGOLN2 TMEM127 TSR1 TTC21B WIPF2
Column: idr-13-00081.nxml--Gene_1

Genes (26): AASDHPPT ANKRD27 AP3B1 BBS10 BIRC2 CHIC1 CRIPT DCTN1 DENND5B DHX29 IFT56 KBTBD3 MAGT1 MED29 NARS2 RAB21 SHPK SLC35A5 SLU7 TBC1D19 TGFBRAP1 TM9SF2 TMLHE TULP3 TXNDC9 ZSWIM5
Column: idr-13-00081.nxml--Gene_2

Genes (26): BICC1 DAZAP2 DDX18 DUSP11 EPB41L4A FARS2 FBXO3 FRMD4B MTRR NLRX1 PCBP1 PEX12 PURA RAB3IP RANBP2 SAP30L SAXO6 SBNO1 SGCB SIK2 SLC33A1 TCP11L1 USP8 VPS33A WDR31 ZFP91
Column: idr-13-00081.nxml--Gene_3

Genes (24): ADD3 AFF4 AKTIP APC APPL2 CDC14B CLTC CREB5 DBT DYNLL2 ENDOD1 FZD1 HFE IDE MYO6 NCOR1 PAFAH1B1 PCYOX1 PHLDB2 PPP2CA RIOK3 RNF13 RRAGC SLC1A1
Column: idr-13-00081.nxml--Gene_4

Paper: PMC8544489
